Paper: PMC7204245
Gene lists read by software from the paper's tables and supplementary files (Rummagene). Names were converted to human gene symbols, whatever the organism studied; row order is not kept.

Column: 12864_2020_6742_MOESM9_ESM.xlsx-Sheet1-Unnamed_11
Caption: Among the identified **9**  Additional file 9: Table S6. Significant SNPs and genes associated with teat number in Canadian Duroc pigs
Genes (26): ABCD4, BBOF1, BMP3, CPNE4, DIO2, DLST, DOCK1, ELOVL2, FAT1, FGF14, FRAS1, GIMAP2, HECW1, LIN52, MIDEAS, MYO10, NPTX2, NUMB, PIWIL1, PRMT8, PROX2, PRRC2B, RUNX1, SEPTIN11, VRTN, WNT3

Column: 12864_2020_Article_6742.nxml--Unnamed_10
Caption: of the American and Canadian Duroc pigs are shown in Table 2 and Table **3**  Significant SNPs associated with teat number in Canadian Duroc pigsPRRC2BENSSSCG00000022130SEMA6ANPTX2PRMT8EFCAB14ELOVL2PHACTR1ENSSSCG00000033840ENSSSCG00000028159NUMBENSSSCG00000035322ELMSAN1ENSSSCG00000002351BBOF1LIN52ABCD4VRTNSYNDIG1LFCF1YLPM1PROX2DLSTENSSSCG00000021315DIO2SEPT11FRAS1BMP3SDCCAG8MTUS2MRPS31FGF14WNT3CPNE4RUNX1PIWIL1ENSSSCG00000010164DOCK1MYO10FAT1GIMAP2HECW1
Genes (35): ABCD4, BBOF1, BMP3, CPNE4, DIO2, DLST, DOCK1, EFCAB14, ELOVL2, FAT1, FCF1, FGF14, FRAS1, GIMAP2, HECW1, LIN52, MIDEAS, MRPS31, MTUS2, MYO10, NPTX2, NUMB, PHACTR1, PIWIL1, PRMT8, PROX2, PRRC2B, RUNX1, SDCCAG8, SEMA6A, SEPTIN11, SYNDIG1L, VRTN, WNT3, YLPM1
